Paper: PMC4193337
Source: Rummagene, which extracts columns of genes from supplementary tables. Genes are given as human symbols even where the study used another organism, and not in the table's order.

Column: fneng-07-00039.nxml--Elements
Genes (7): CKLF POLR3F CD82 SUPT20H C2 MIEN1 POLR3G
